Paper: PMC5282884
Gene lists read by software from the paper's tables and supplementary files (Rummagene). Names were converted to human gene symbols, whatever the organism studied; row order is not kept.

Column: 12943_2017_590_MOESM2_ESM.docx-23-Level; 12943_2017_590_MOESM2_ESM.docx-25-Abs_Dif_-LSD; 12943_2017_590_MOESM2_ESM.docx-26-Level; 12943_2017_590_MOESM2_ESM.docx-30-Level; 12943_2017_590_MOESM2_ESM.docx-33-Level
Genes (5): C2 C3 C4A C5 C6
